Paper: PMC11609353
Source: Rummagene, which extracts columns of genes from supplementary tables. Genes are given as human symbols even where the study used another organism, and not in the table's order.

Column: main.nxml-Table_1-Primers
Genes (5): CRH NPY TH TPH1 TPH2
